Paper: PMC8047119
Gene lists read by software from the paper's tables and supplementary files (Rummagene). Names were converted to human gene symbols, whatever the organism studied; row order is not kept.

Column: fcell-09-648209.nxml--Target_genes
Caption: level of GAPDH in each sample. Primer pairs of analyzed mRNAs are described in **Table 1**  The primers used for real-time q-PCRGAPDHACACAFASNPLIN2CGI-58PPARγCPT2CPT1aPGC-1αTFAMPRDX2
Genes (7): PLIN2 CPT2 FASN ACACA GAPDH TFAM PRDX2
